Gene lists read by software from the paper's tables and supplementary files (Rummagene). Names were converted to human gene symbols, whatever the organism studied; row order is not kept.

Genes (1401): ABCF3, ABL1, ABT1, ACAA1, ACBD3, ACIN1, ACTB, ACTG1, ACTN1, ACTN4, ACTR1A, ACTR2, ACTR3, ACVR1B, ADAMTS10, ADAMTS8, ADAR, ADCK5, ADCY3, ADD1, ADGRG1, ADGRL2, ADRM1, AGFG2, AGPAT2, AGPAT5, AHNAK, AIMP1, AK1, AKAP8, AKIRIN1, AKR1A1, AKT2, ALDH1A1, ALDH1A3, ALDOA, AMD1, ANKFY1, ANKRD17, ANKRD52, ANKS3, ANKZF1, ANO1, ANO10, ANTXR2, AOPEP, AP1B1, AP1M1, AP2B1, AP2M1, AP3M1, APBA3, APEX1, APMAP, ARF3, ARFGAP2, ARFRP1, ARHGAP1, ARHGAP23, ARHGAP25, ARHGAP5, ARHGEF11, ARHGEF15, ARHGEF3, ARL2, ARL6IP1, ARMC6, ARNT, ARPC1B, ARRB1, ARTN, ASAP3, ASB1, ASCC2, ATF3, ATG101, ATG16L1, ATP13A2, ATP1A1, ATP1A2, ATP2A2, ATP2B4, ATP2C1, ATP5F1C, ATP5MF, ATP5PO, ATP6V0B, ATP6V1E1, ATP8B2, ATP9A, ATRAID, ATXN7L3, B2M, B4GALT2, BABAM1, BAD, BANP, BAZ1B, BAZ2A, BBX, BCAM, BCKDK, BCL2L2, BCL7A, BCL9, BCL9L, BDH1, BECN1, BLZF1, BMS1, BNIP3L, BRAT1, BRD1, BRD4, BRD8, BRF1, BRMS1, BSCL2, BSDC1, BSG, BTF3, BTRC, BUD23, C11orf52, C14orf119, C19orf53, C1QC, C1R, C1S, C1orf159, C1orf210, CAB39, CACNA1H, CAD, CALD1, CALM3, CALU, CAMK2G, CAMKK2, CAND1, CANX, CAPN1, CASP1, CAV1, CAVIN1, CBX6, CBX7, CCAR2, CCDC107, CCDC12, CCDC127, CCDC159, CCDC28A, CCDC47, CCDC8, CCNC, CCND3, CCNH, CCT5, CCT7, CD276, CD74, CDAN1, CDC42BPB, CDC42EP4, CDC50B, CDH11, CDK14, CDK2, CDK9, CELF1, CEP20, CEP70, CEPT1, CERS2, CERS6, CERT1, CES2, CFAP36, CFL2, CHD2, CHD3, CHD4, CHID1, CHMP1B, CHP1, CHPF, CHPF2, CHTOP, CIC, CIRBP, CITED2, CIZ1, CLASP1, CLCN3, CLDN11, CLIC4, CLIP1, CLIP2, CLK1, CLPTM1L, CLSTN1, CLTA, CLTB, CMTM6, CNOT1, CNP, CNRIP1, COASY, COG2, COG8, COL12A1, COL14A1, COL3A1, COL6A3, COLGALT1, COMMD2, COMMD7, COPA, COPE, COPS7A, COPS7B, COQ7, COQ8A, COQ9, CORO1C, CORO2B, CORO7, COX6C, COX7A2L, CPD, CPT1A, CRB3, CREB3L4, CREBZF, CRTAP, CRTC1, CSDE1, CSK, CSNK1E, CSPG4, CSRP1, CTDSP1, CTF1, CTNNA1, CTNNB1, CTNNBIP1, CTNND1, CTPS1, CTSD, CTSZ, CTTN, CUL9, CUX1, CX3CL1, CXCR5, CXXC1, CYB561, CYBC1, DAB2IP, DAG1, DALRD3, DAZAP1, DAZAP2, DCAF10, DCAF11, DCAF5, DCTN4, DCTN5, DDIT3, DDIT4, DDOST, DDR2, DDX17, DDX18, DDX23, DDX24, DDX42, DDX49, DEDD2, DEF6, DEGS1, DEK, DENND2B, DES, DGCR8, DGKA, DGUOK, DHCR7, DHDDS, DHRS12, DHRS13, DHRS3, DHTKD1, DHX15, DHX38, DIABLO, DIAPH1, DICER1, DIP2C, DIS3L2, DLG1, DLG4, DMAC1, DMPK, DMTF1, DNAJB1, DNAJB11, DNAJC11, DNAJC16, DNAJC5, DNM2, DOCK9, DOT1L, DPM2, DPP4, DPYSL3, DR1, DSTN, DTD1, DTNB, DTX2, DTX3, DTYMK, DUS1L, DUSP1, DUSP22, DVL2, DYNC1H1, DYNLL2, DYNLT1, E4F1, ECE1, ECH1, ECHS1, ECSIT, EDC4, EEF1D, EEF2, EEF2K, EEIG1, EFEMP2, EFHD2, EFNA1, EFR3A, EFS, EGFL7, EGLN2, EHBP1L1, EHD2, EI24, EIF2B1, EIF2B4, EIF3G, EIF4ENIF1, EIF4G1, EIF4G2, EIF5, EIF5A, EIF5B, ELN, EMC3, EMP3, ENG, ENSA, EPAS1, EPS8, ERBB2, ERBB3, ERGIC1, ERGIC3, ERLIN1, ERRFI1, ESF1, EVA1C, EVI5L, EYA4, EZH1, FAAP100, FADS3, FAH, FAM120A, FAM131A, FAM174C, FAM219A, FAM53C, FAM91A1, FBH1, FBLN1, FBRSL1, FBXL20, FBXL7, FBXO44, FDFT1, FECH, FGF2, FGFR2, FKBP10, FKBP15, FKBP1A, FKBP5, FLII, FLNC, FLOT2, FLT1, FNBP1, FNBP4, FNDC3B, FOS, FOXC1, FOXJ2, FRMD6, FRMD8, FRS3, FSTL1, FSTL3, FUS, FUT8, FUZ, FYTTD1, FZD4, FZR1, G3BP1, GANAB, GAPDH, GARRE1, GARS1, GAS6, GATA2, GATA6, GATD1, GBA2, GBF1, GCC1, GFOD1, GID8, GIPC1, GIT1, GJA1, GLB1, GLE1, GLIS2, GLTP, GMPR, GNG11, GNG12, GOLGA1, GOLGA2, GOLGA3, GOLGA4, GORASP1, GOSR2, GPAT4, GPATCH1, GPATCH8, GPBP1L1, GPI, GPS2, GRINA, GRN, GRWD1, GSN, GTF2A1, GTF2A2, GTF2IRD1, GTF3A, GTF3C1, GTF3C2, GTPBP1, GTPBP4, GYS1, H1-0, H2AX, H2AZ2, HACL2, HADH, HADHA, HARS1, HCFC1R1, HDAC10, HDAC3, HDAC7, HDGFL2, HDLBP, HEG1, HEXB, HGS, HIPK1, HK1, HMG20B, HMGN4, HNRNPA1, HNRNPA2B1, HNRNPA3, HNRNPAB, HNRNPC, HNRNPF, HNRNPH3, HNRNPK, HNRNPL, HNRNPM, HNRNPUL1, HSDL2, HSP90AA1, HSP90AB1, HSP90B1, HSPA4, HSPA8, HSPA9, HSPB6, HSPB8, HYAL2, HYOU1, HYPK, IARS1, IARS2, ICAM1, ID3, IER2, IFRD2, IFT43, IGF1, IGFBP7, IGSF8, IKBKB, IL6ST, ILF3, ILK, INAFM1, INF2, INPP5A, INPPL1, INTS10, IPO4, IQSEC1, IRF2, IRF2BP1, IRF2BP2, IRF3, IRS2, IRX3, ISLR, IST1, ISYNA1, ITGA3, ITGB4, ITPK1, ITPRID2, ITPRIP, ITPRIPL2, JAG2, JAK1, JAK3, JAM2, JMJD4, JMJD8, JOSD1, JUND, KANK2, KARS1, KATNB1, KCTD11, KCTD13, KDELR1, KEAP1, KHSRP, KIAA0232, KIAA1191, KIAA2013, KIF1B, KIF1C, KLC2, KLF9, KLHDC9, KLHL25, KLHL9, KMT2B, KMT2D, KRT10, KXD1, LAMA4, LAMB2, LAMTOR4, LAMTOR5, LANCL2, LAP3, LAPTM4A, LAPTM5, LASP1, LBR, LCAT, LENG8, LETMD1, LIFR, LIMK1, LITAF, LMCD1, LMNA, LNPEP, LONP1, LONRF2, LPCAT1, LPIN1, LPP, LRATD2, LRCH3, LRCH4, LRP10, LRP3, LRRC32, LRRC47, LRRC8A, LRRFIP2, LRSAM1, LSM14A, LSR, LTAP1, LTBP4, LTO1, LUC7L2, LZTS2, MACROD1, MADD, MAFK, MAML1, MAN2A2, MANBAL, MAP1LC3A, MAP2K2, MAP3K14, MAP3K3, MAP4, MAP7D1, MAPK1, MAPK3, MAPK8IP3, MAPKAP1, MAPKAPK2, MAPRE1, MAPRE2, MARCHF6, MARCHF9, MARK2, MBD2, MBD3, MBD4, MBOAT2, MCAM, MCEE, MCL1, MCMBP, MED22, MEGF9, MEIS1, MEN1, MESD, METAP1, METAP2, METRN, MFF, MFN2, MGAT1, MGLL, MIA3, MICALL1, MINDY1, MINK1, MIS12, MKNK2, MKRN1, MLEC, MLF2, MLKL, MLLT6, MMADHC, MMP14, MMP2, MOV10, MPDU1, MPHOSPH10, MPI, MPND, MPZL1, MPZL3, MRC2, MRFAP1, MROH1, MRPL12, MRPL22, MRPL37, MRPL4, MRPL51, MRPL58, MRPS2, MRPS21, MRPS27, MRPS34, MRTFB, MSL1, MSRB2, MTA1, MTA2, MTCH1, MTPN, MTX3, MUTYH, MVB12B, MXI1, MYDGF, MYH11, MYH9, MYL12A, MYLIP, MYLK, MYO10, NAA50, NAB2, NACA, NAPA, NASP, NAT9, NAV2, NCAPH2, NCOA5, NDFIP1, NDOR1, NDRG2, NDUFA7, NDUFA8, NDUFAF2, NDUFB1, NDUFB7, NDUFS2, NDUFS4, NDUFS7, NDUFS8, NDUFV2, NEDD1, NEK9, NELFA, NELFB, NENF, NF2, NFAT5, NFATC3, NFE2L1, NFKB2, NFKBIA, NGRN, NHERF1, NHSL3, NIBAN1, NISCH, NKTR, NLGN2, NME3, NOLC1, NOP10, NOP58, NOTCH2, NOTCH3, NPDC1, NR1D1, NR1H3, NR2F6, NR4A1, NR4A2, NSMAF, NSMCE1, NT5C2, NTAN1, NUBPL, NUCB1, NUCLEOLIN, NUDC, NUDT16, NUDT21, NUFIP2, NUMA1, NUMBL, NXF1, OGDH, OGFR, OPTN, OS9, OSBPL10, P3H1, P4HB, PAFAH1B2, PAK2, PALLD, PAM, PAN3, PARP11, PARVA, PAWR, PBX3, PBXIP1, PCBD1, PCDH1, PCIF1, PCNP, PDCD4, PDCD6IP, PDE5A, PDGFRB, PDIA3, PDIA6, PDLIM7, PDXDC1, PELI3, PELP1, PER1, PER2, PER3, PFDN1, PFKL, PFKM, PFN1, PGAM5, PGM1, PHB1, PHC2, PHF2, PHIP, PHLDA1, PHLDA3, PHLDB1, PHRF1, PI4KA, PI4KB, PIGF, PIGH, PIGT, PIH1D1, PIK3R2, PIM3, PIP5K1C, PISD, PITHD1, PKD1, PKM, PKN1, PKP3, PLBD2, PLCB3, PLD3, PLEKHA2, PLEKHA4, PLEKHM2, PLIN3, PLOD1, PLPP3, PMP22, PMPCA, PNISR, PNMA1, PNN, PNPLA2, PNRC1, POLDIP2, POLDIP3, POLG, POLK, POLR2A, POLR3A, POLR3E, POLR3F, PPARA, PPFIBP1, PPIL2, PPM1G, PPP1R12B, PPP1R37, PPP2R1A, PPP2R5B, PPP6R1, PPP6R2, PRCP, PRDM11, PRDM2, PRDX3, PRDX6, PREB, PREP, PRKAR1A, PRKCSH, PRKRIP1, PRORP, PROSER1, PRP4K, PRPF19, PRPF40A, PRPF8, PRUNE1, PSEN1, PSMA4, PSMA7, PSMB1, PSMB10, PSMB4, PSMB6, PSMC5, PSMD3, PSMD4, PSMD6, PSMD8, PSMD9, PSMG3, PTBP1, PTBP2, PTGES3, PTK2, PTK7, PTOV1, PTP4A2, PTPA, PTPN1, PTPN23, PTPRF, PUM1, PXN, QRICH1, R3HDM2, RAB11B, RAB1B, RAB35, RAB3GAP1, RAB4B, RAB6A, RAB7A, RABGAP1, RABL3, RABL6, RACK1, RAD21, RAD23B, RAI1, RAMP2, RARS2, RASSF7, RAVER1, RBFA, RBM12, RBM14, RBM38, RBM39, RBM5, RC3H1, REC8, REPIN1, RETREG2, RFC1, RFX1, RFX5, RFXANK, RHBDF1, RHOA, RHOF, RHOJ, RHOT2, RMND5B, RNF115, RNF126, RNF130, RNF139, RNF181, RNF185, RNF187, RNF20, RNF216, RNF220, RNF26, RNF7, ROCK2, RPL13A, RPL15, RPL24, RPL27A, RPL32, RPL35, RPN1, RPN2, RPP14, RPS12, RPS16, RPS17, RPS21, RPS26, RPS6KA1, RPS6KB2, RRAGA, RRAS, RRBP1, RRM2B, RRP1, RRP8, RSRC2, RSRP1, RTF2, RTL6, RUFY2, RUVBL2, RWDD4, RXRA, RYBP, S1PR3, SAFB2, SARAF, SARNP, SAV1, SBF1, SBNO2, SCAF1, SCAF11, SCAMP2, SCAMP4, SCAP, SCARA5, SCARF2, SCCPDH, SCMH1, SCP2, SCRIB, SCRN1, SDC3, SDCBP, SDF4, SDHA, SEC23B, SEC61A1, SEC63, SELENOF, SELENON, SEPHS1, SERINC1, SERINC3, SERP1, SERPINE1, SERPING1, SERPINH1, SERTAD1, SERTAD3, SETD5, SETX, SF1, SF3A1, SF3A2, SF3B1, SFXN5, SGPL1, SGSM2, SGTA, SH2B1, SHB, SIAH1, SIAH2, SIPA1L3, SIRT2, SIX5, SKI, SKP1, SLC12A2, SLC12A4, SLC1A5, SLC25A24, SLC25A36, SLC27A1, SLC35B1, SLC35B2, SLC35F6, SLC35H1, SLC39A1, SLC39A6, SLC3A2, SLC48A1, SLC4A2, SLC71A1, SLC7A1, SLC7A8, SLC8B1, SLC9A8, SLF2, SMARCA2, SMARCA4, SMARCB1, SMARCC1, SMC5, SMIM10L1, SMIM29, SMIM7, SMNDC1, SMO, SMOX, SMTN, SNAPC2, SNAPC5, SNRNP200, SNRNP40, SNRNP70, SNRPD3, SNX1, SNX6, SOCS2, SON, SORBS1, SORBS3, SOX13, SPARC, SPATS2L, SPECC1L, SPEG, SPEN, SPHK2, SPINT1, SPINT2, SPNS1, SPPL2B, SPRED2, SPRYD3, SPSB3, SPTAN1, SQOR, SQSTM1, SRA1, SRC, SRP14, SRP68, SRP9, SRPRA, SRRM2, SRSF3, SRSF4, SRSF5, SSH1, SSNA1, SSU72, ST3GAL3, STARD3, STARD7, STAT3, STAT5A, STAU1, STIM1, STRADA, STRN4, STT3B, STX16, STXBP2, SUFU, SUGP2, SUMO3, SUN1, SUN2, SUPT16H, SUPT20H, SURF4, SYNGR2, SYNM, SYNPO, SZRD1, SZT2, TAB2, TADA3, TAF10, TAF5L, TAF7, TAGLN, TAMALIN, TANC1, TAOK2, TASOR2, TBC1D10A, TBC1D10B, TBC1D13, TBC1D17, TBC1D22B, TBC1D9B, TBCEL, TBL3, TBPL1, TCERG1, TCF12, TCF25, TCF3, TCF7L2, TCIRG1, TCOF1, TCTA, TECPR2, TEPSIN, TESK2, TFG, TFRC, TGFB1, TGFB1I1, THRA, THUMPD2, TIA1, TIMMDC1, TIMP3, TINAGL1, TJAP1, TJP1, TKFC, TLE2, TLE5, TLN1, TM4SF1, TM9SF1, TMBIM6, TMED3, TMED4, TMED9, TMEM109, TMEM123, TMEM126B, TMEM127, TMEM150C, TMEM158, TMEM200B, TMEM214, TMEM222, TMEM242, TMEM254, TMEM259, TMEM39A, TMEM87B, TMEM94, TMUB2, TNFRSF10B, TNFRSF14, TNFRSF1A, TNFRSF1B, TNIP1, TNIP2, TNK1, TNRC18, TNS1, TOB2, TOLLIP, TOM1, TOMM22, TOMM5, TOP2B, TOR1A, TP53, TP63, TPCN1, TPD52L2, TPM2, TPM3, TPP2, TPR, TRAF4, TRAF5, TRAF7, TRAFD1, TRAPPC11, TRAPPC14, TREH, TRIM28, TRIM3, TRIO, TRIP6, TRMT2A, TRMU, TRUB2, TSEN34, TSPAN14, TSPAN4, TSPAN8, TSPYL1, TSSC4, TTC17, TTC19, TTC8, TTL, TUBA1B, TUBGCP2, TUBGCP3, TUBGCP6, TWF2, TXN2, TXNIP, TXNL1, TYK2, U2AF2, UBAC2, UBE2G2, UBE2H, UBE2I, UBE2J1, UBE2J2, UBE2R2, UBE2Z, UBE3B, UBL3, UBR3, UBR7, UBXN11, UFD1, UFL1, UGCG, UHMK1, ULK1, UNC119, UNC13B, UNK, UQCR11, UQCRC2, URGCP, USB1, USF1, USF2, USP12, USP21, USP47, USP5, USP7, UTP20, UTRN, VAMP5, VAMP8, VASP, VCF1, VCL, VCP, VPS26A, VPS35L, VPS37B, VPS39, VPS4A, VWA1, WASL, WBP1, WBP11, WDFY1, WDR1, WDR26, WDR33, WDR6, WDR82, WNK1, WNT5B, XAB2, XPO5, XRCC5, XRCC6, YBX3, YIF1A, YJU2B, YKT6, YPEL5, YWHAE, YWHAG, YWHAH, YY1AP1, ZBTB4, ZC3H11A, ZC3H7B, ZCCHC24, ZCCHC9, ZDHHC5, ZFAND3, ZFC3H1, ZFP36L2, ZFTRAF1, ZGPAT, ZHX3, ZMAT3, ZMIZ1, ZMYM5, ZNF121, ZNF133, ZNF207, ZNF224, ZNF226, ZNF26, ZNF274, ZNF318, ZNF335, ZNF337, ZNF33B, ZNF358, ZNF444, ZNF506, ZNF516, ZNF598, ZNF646, ZNF655, ZNF664, ZNF740, ZNF746, ZNF787, ZNF865, ZNF875, ZNHIT1, ZNRF3, ZSWIM8, ZYX
Column: 41467_2020_20087_MOESM11_ESM.xlsx-Supplementary_Data_8B-MohammadiVg_PRSTTE
Caption: S-LDSC. We determined that the non-coding annotations retained the bulk of the overall signals (**8**)  Supplementary Dataset 8

Genes (1399): AAGAB, AARS1, ABCA2, ABCA3, ABHD15, ACAA1, ACAD11, ACAP2, ACAP3, ACBD4, ACLY, ACP1, ACSF3, ACTG1, ACTL6A, ACTN1, ACTN4, ACTR1A, ACVR1B, ADAMTS1, ADCY2, ADCY3, ADCY5, ADD1, ADGRG1, ADRM1, AGAP1, AGFG1, AGGF1, AGO2, AGPAT5, AHCYL1, AHCYL2, AHNAK, AK1, AKAP10, AKAP8, AKIP1, AKIRIN1, AKIRIN2, AKR1B1, AKT1, AKT1S1, AKT3, ALDH18A1, ALDH1A1, ALDH4A1, ALG1, ALKBH5, AMD1, ANK2, ANK3, ANKFY1, ANKH, ANKRD40, ANKRD52, ANKRD54, ANKRD6, ANKS1A, ANKS3, ANKZF1, AP1B1, AP1G1, AP2B1, AP2M1, AP2S1, AP3B2, APEH, APEX1, APH1A, APH1B, APMAP, APOLD1, APRT, ARB2A, ARF3, ARFGAP1, ARFIP2, ARGLU1, ARHGAP35, ARHGEF10L, ARHGEF18, ARL1, ARL2, ARL6IP4, ARL6IP5, ARMC6, ARMH3, ARNT2, ARPC1B, ARPC5, ASPNAT, ASXL1, ATF7, ATG101, ATG13, ATG2A, ATMIN, ATP13A2, ATP1A1, ATP2A2, ATP2B4, ATP5F1B, ATP5F1C, ATP5MK, ATP5PO, ATP6V0A1, ATP6V1A, ATP6V1B2, ATP6V1C1, ATP6V1E1, ATPAF1, ATR, ATRAID, ATXN2L, ATXN7L2, ATXN7L3, AVPI1, AXIN1, AXIN2, AZIN1, B2M, B3GALNT1, B4GALT2, BAG5, BAHD1, BBS2, BBS7, BCAS2, BCL6, BEND7, BFAR, BHLHE40, BICRA, BMP1, BMP6, BORCS5, BPNT2, BRD1, BRD3OS, BRF1, BRMS1, BROX, BRPF3, BRSK2, BSCL2, BSDC1, BTAF1, BTBD10, BTG1, BTN2A1, BUB3, C11orf58, C11orf71, C16orf46, C1orf210, C21orf58, C2CD2L, CAAP1, CAB39, CACNA1C, CACNA1H, CACNB1, CACNB3, CALD1, CALM1, CALM2, CAMK2G, CAMK2N2, CAMKV, CAMSAP2, CAND1, CANX, CAPS, CAPSL, CAPZB, CBX6, CBY1, CC2D1A, CCAR1, CCAR2, CCDC14, CCDC186, CCDC191, CCDC61, CCDC71, CCDC86, CCDC90B, CCDC91, CCN1, CCND3, CCPG1, CCT7, CD2BP2, CD34, CD4, CD74, CD93, CDC42BPB, CDC42EP4, CDC50A, CDC50B, CDH5, CEBPG, CELF1, CELF3, CELSR3, CEP126, CEP164, CEP85, CFAP36, CHD6, CHERP, CHGA, CHKA, CHMP1B, CHMP6, CHPF, CHRD, CIC, CIRBP, CLASP1, CLDN9, CLIP1, CLPTM1, CLSTN1, CLTA, CLTB, CLUH, CMSS1, CNIH1, CNKSR3, CNN3, CNNM2, CNOT12, CNOT3, CNOT8, CNP, CNPPD1, COASY, COG1, COG2, COG7, COPA, COPE, COPS7A, COQ10B, COQ4, COQ9, COX20, COX4I1, COX6C, COX7A2L, CPT1A, CRADD, CRAMP1, CREBL2, CREBZF, CRTC3, CRY2, CRYAB, CSDC2, CSDE1, CSF1, CSK, CSNK1E, CSNK2A1, CSNK2A2, CSRNP1, CSRP1, CSTF1, CSTF2T, CSTPP1, CTF1, CTNNA1, CTNNBIP1, CTNND1, CTR9, CTSD, CTSL, CTTN, CUL2, CUL3, CWC27, CYB561, CYP27B1, CYTH2, DAZAP2, DBN1, DCAF12, DCAF13, DCAF15, DCAF8, DCLK2, DCP1A, DCTD, DCTN4, DCUN1D2, DCUN1D4, DDAH1, DDB2, DDIT3, DDX17, DDX19A, DDX25, DDX6, DEGS1, DENND1C, DENND5A, DGAT1, DHDDS, DHTKD1, DIABLO, DIAPH1, DICER1, DIXDC1, DLG4, DLGAP4, DMAC1, DMTF1, DNAJA1, DNAJB1, DNAJC1, DNAJC13, DNAJC19, DNAJC27, DNAJC5, DNM2, DNMT3A, DOC2A, DOCK4, DOCK9, DPH7, DPYSL3, DRAM1, DSCAML1, DSE, DUSP12, DUSP22, DUSP26, DUSP3, DUSP5, DUSP8, DVL2, DVL3, DYNC1H1, EAPP, ECHDC1, ECHS1, EDC4, EEA1, EEF1D, EEF2, EEIG1, EGFL7, EGLN2, EGR1, EHBP1, EHD2, EIF2B2, EIF2B3, EIF2B5, EIF3G, EIF4A1, EIF4G1, EIF5A, EIF5B, EIPR1, ELMO3, ELMOD3, ELN, ELOF1, ELOVL5, EML3, EML4, ENG, ENO2, ENPP1, ENSA, EP400, EPAS1, EPB41, EPB41L2, EPCAM, EPN2, ERCC2, ERCC5, ERF, ERLIN1, EVA1B, EVA1C, EWSR1, EXD2, EXTL3, EZH1, FAM120A, FAM120AOS, FAM131A, FAM163A, FAM168A, FAM171B, FAM174C, FAM219A, FARSA, FARSB, FBN1, FBRS, FBXL16, FBXL6, FBXO10, FBXO31, FBXO46, FERMT2, FEZ2, FKTN, FLII, FLOT2, FNBP4, FNDC3A, FNDC3B, FOS, FOSB, FOSL2, FOXC1, FOXJ3, FOXK2, FRMD8, FRS3, FTH1, FUS, FUT8, FYCO1, G6PC3, GABARAPL1, GAPDH, GARS1, GART, GET4, GFER, GFOD2, GFUS, GGA1, GGT7, GHITM, GIMAP7, GIPC1, GIT1, GLB1, GLE1, GLG1, GLIS2, GLO1, GLT8D1, GMPPA, GMPPB, GNAI3, GNAL, GNAO1, GNAZ, GNG11, GNPDA1, GNPTG, GOLGA3, GOLGA4, GOLGB1, GOLT1A, GON4L, GOPC, GPAT4, GPATCH1, GPATCH8, GPBP1L1, GPCPD1, GPD2, GPN2, GPR107, GPS2, GRIA2, GRK6, GSTO1, GTF3A, GTF3C1, GTF3C2, GTF3C5, GUCD1, GYS1, H2AJ, H2AX, H3-3A, HADH, HADHA, HADHB, HAX1, HBEGF, HBS1L, HCFC1R1, HCN3, HDAC3, HDLBP, HECTD3, HELZ2, HERC1, HERPUD2, HEY1, HGS, HID1, HINT1, HIPK2, HLF, HMBOX1, HMG20B, HMGN3, HMGN4, HNRNPA1, HNRNPA2B1, HNRNPA3, HNRNPAB, HNRNPDL, HNRNPH3, HNRNPL, HOOK1, HOOK2, HPF1, HS1BP3, HSD17B4, HSP90AA1, HSP90AB1, HSP90B1, HSPA13, HSPA9, HYAL2, HYOU1, HYPK, ID1, ID3, IDH3B, IER2, IFNGR1, IFT172, IFT22, IFT74, IFT80, IL1R1, ILF2, ILF3, ILK, INA, INIP, INO80, INPPL1, INTS3, IP6K1, IPO4, IPO5, IQSEC1, IRS2, ISG15, ISLR, IST1, ITGA3, ITGA8, ITPR2, ITPRID2, IZUMO4, JADE2, JAK1, JKAMP, JMJD4, JOSD1, JUND, KANK3, KARS1, KCNB1, KCNE4, KCNH8, KCTD2, KCTD21, KDELR1, KDM4C, KHSRP, KIAA0232, KIAA2013, KIF3C, KIFBP, KLC1, KLF16, KLF6, KLF9, KLHDC9, KLHL12, KLHL21, KLHL26, KMT2A, KMT2D, KMT2E, KMT5C, KSR1, L3MBTL2, LAMB2, LANCL1, LAP3, LAPTM4A, LARP7, LDB2, LEPR, LGALS3BP, LIAS, LIMCH1, LIMK1, LMAN1, LMBRD1, LMNA, LMTK2, LNPEP, LPCAT1, LRIG1, LRP5, LRP6, LRPPRC, LRRC58, LSM10, LTB4R, LTO1, LUC7L2, LUC7L3, LZTS2, M6PR, MAD2L1BP, MAFG, MAGEF1, MAGI3, MALT1, MAN1C1, MAN2A2, MAP1A, MAP1LC3A, MAP1LC3B, MAP2K1, MAP2K2, MAP3K12, MAP3K14, MAP3K9, MAP4K4, MAPK3, MAPK4, MAPK8IP3, MAPKAPK2, MAPKAPK3, MAPRE1, MAPRE2, MAPRE3, MARCHF5, MARCHF6, MARCHF9, MARCKS, MARK2, MARK3, MASP2, MBD1, MCAM, MCRS1, ME2, MEAF6, MED16, MED22, MED8, MEN1, MESD, METAP2, METTL17, METTL3, MICU1, MIER1, MKRN1, MLF2, MLH1, MLLT11, MLLT6, MMEL1, MNT, MOB3C, MOB4, MOV10, MPI, MPZL1, MRC2, MROH1, MRPL12, MRPL22, MRPL37, MRPL38, MRPL4, MRPS26, MRPS31, MRPS34, MRPS35, MRTO4, MTCH1, MTMR11, MTOR, MTRFR, MTSS2, MUS81, MVK, MXD4, MYCBP2, MYH9, MYL12B, NACA, NACAD, NACC1, NADK, NADK2, NAP1L4, NAPA, NAT10, NAT9, NBEA, NBR1, NCAPH2, NCKAP5L, NCOA1, NCOA5, NCOR2, NDFIP1, NDRG2, NDUFA8, NDUFB7, NDUFB8, NDUFC1, NDUFS7, NECAP1, NEDD1, NEIL1, NEK11, NEK9, NELFA, NENF, NEURL1, NFASC, NFE2L1, NFKBIZ, NGRN, NIPA2, NIPSNAP2, NISCH, NKTR, NME3, NOL3, NOP16, NOP58, NOP9, NOTCH3, NPDC1, NR1D1, NR2F6, NR4A1, NR4A2, NRBP1, NRSN2, NSF, NSG1, NT5C2, NUB1, NUCB1, NUCB2, NUDC, NUP188, NUP205, NUP62, NUP98, NXF1, NXPE3, OGDH, OSBP2, OXA1L, OXR1, OXSR1, P3H1, PACRGL, PACS1, PAK1, PALD1, PANK4, PARL, PARM1, PARP1, PATZ1, PBXIP1, PCBP4, PCGF5, PCIF1, PCNP, PDCD4, PDCD5, PDCD6, PDIA3, PDLIM7, PEDS1, PELO, PELP1, PER1, PER3, PET100, PEX10, PEX16, PEX19, PFN1, PGAP2, PGM1, PGM3, PHB1, PHC2, PHF19, PHF2, PHF20, PHF5A, PHLDB1, PHPT1, PHYHIPL, PIAS4, PICALM, PIGF, PIGT, PIK3C2A, PIK3R2, PINK1, PIP5K1C, PITHD1, PITPNM1, PKD1, PKN1, PLA2G15, PLAUR, PLBD2, PLCD4, PLCG1, PLEKHA5, PLEKHB1, PLEKHB2, PLEKHG3, PLEKHG5, PLEKHM2, PLOD2, PLPP3, PLSCR3, PLXDC2, PLXNA1, PLXNB1, PLXND1, PMPCA, PNMA1, PNN, PNPLA2, PNPO, PNRC1, PODXL2, POFUT2, POLK, POLR1D, POLR1E, POLR1G, POLR2C, POLR3F, POLR3H, PPCS, PPID, PPIF, PPIG, PPM1G, PPME1, PPOX, PPP1CC, PPP1R13B, PPP1R16A, PPP1R37, PPP1R3E, PPP1R7, PPP2CA, PPP2R5A, PPP2R5B, PPP4R3A, PRCP, PRDM10, PRDM11, PRDM2, PRDM4, PRDX2, PRDX5, PREB, PREP, PRKAR1A, PRKCSH, PRP4K, PRPF19, PRPF31, PRPF38A, PRPF40B, PRPF6, PRPF8, PRR15L, PRUNE1, PSEN1, PSMA3, PSMA4, PSMB3, PSMB4, PSMB6, PSMB7, PSMC5, PSMD3, PSMD4, PSMD9, PSME2, PSME4, PTBP1, PTGES2, PTK2, PTK7, PTMA, PTOV1, PTP4A2, PTPRA, PTTG1IP, PUM3, PXMP4, PXYLP1, PYGL, PYGO1, QARS1, QDPR, QPCTL, RAB1B, RAB4B, RAB5A, RAB6A, RAB7A, RABGGTA, RABL6, RANBP2, RANGAP1, RAP1GAP, RARG, RAVER1, RB1CC1, RBBP6, RBM38, RBM5, RC3H1, RC3H2, RDH11, REC8, REEP2, REEP4, RELA, RELL2, RETREG3, RETSAT, REXO1, REXO2, REXO4, RFFL, RFX1, RFX5, RFXANK, RGP1, RGS1, RGS3, RHBDD2, RHOA, RHOT2, RILPL1, RIN2, RIOX2, RIPK1, RMC1, RNF123, RNF139, RNF185, RNF187, RNF19B, RNF215, RNF216, RNF220, RNF31, RNF43, RNGTT, RNMT, ROGDI, RPL13A, RPL15, RPL22, RPL27A, RPL32, RPN1, RPN2, RPS12, RPS16, RPS21, RPS25, RPS5, RPS6KA2, RPUSD3, RRBP1, RRP1, RSL1D1, RSRP1, RTCA, RTCB, RTEL1, RTL10, RUFY2, RXRA, S100PBP, SAAL1, SACS, SAFB2, SALL2, SAMD4A, SAMD4B, SAP30L, SARAF, SART1, SBNO1, SBNO2, SCAMP3, SCD, SCG2, SCIMP, SCN8A, SCNN1A, SCP2, SCRN1, SDHAF1, SEC13, SEC16A, SEC24C, SEC31A, SEC61A1, SEC61G, SEC63, SELENOF, SEMA3F, SENP1, SEPTIN11, SEPTIN8, SERPING1, SERTAD3, SERTM1, SESN3, SETD1A, SETD5, SETD7, SF1, SF3A2, SF3A3, SF3B1, SGPL1, SGSM2, SGTA, SH3BGRL3, SHC1, SIDT2, SIK2, SIK3, SIL1, SIPA1, SIPA1L2, SIRT5, SLC12A4, SLC25A36, SLC25A42, SLC25A44, SLC27A5, SLC29A2, SLC35B1, SLC35E2B, SLC38A2, SLC39A1, SLC39A14, SLC39A3, SLC39A6, SLC3A2, SLC41A2, SLC4A2, SLC4A3, SLC66A3, SLC9D1, SLIT1, SLMAP, SMARCA4, SMARCD3, SMC5, SMCR8, SMG1, SMIM14, SMIM7, SMOX, SMUG1, SNAPIN, SNRNP70, SNRPD3, SNX13, SNX4, SOBP, SOCS2, SON, SORBS3, SPART, SPAST, SPATA18, SPATS2L, SPCS1, SPCS3, SPEN, SPIN1, SPINT2, SPIRE1, SPNS1, SPOP, SPPL2A, SPPL2B, SPRED2, SPRY1, SPRYD3, SPSB4, SPTBN2, SPTLC2, SREBF2, SRGN, SRP14, SRP9, SRPRA, SRRM2, SRSF4, SRSF5, SRSF9, SSB, SSRP1, STARD3NL, STARD7, STAT2, STAT3, STIM1, STIP1, STK16, STK4, STON2, STPG1, STRADA, STT3A, STX16, SUMO3, SUPT20H, SURF4, SUSD1, SV2A, SVOP, SYBU, SYNE1, SYNJ2BP, SYPL1, SYT11, SYT7, SZT2, TAB2, TAF10, TAF7, TANGO2, TAOK2, TAPT1, TARS1, TBC1D10A, TBC1D10B, TBC1D13, TBC1D17, TBC1D22B, TBC1D5, TBCEL, TBX2, TCEA2, TCERG1, TCF25, TCHP, TCIM, TCP11L1, TCTA, TCTN1, TEF, TEPSIN, TERF2IP, TFB2M, TFDP2, TFG, TGFB1I1, THAP7, THBS3, TIA1, TIGD4, TJAP1, TJP2, TKT, TLE2, TLE5, TLK1, TM9SF3, TM9SF4, TMED7, TMED9, TMEM109, TMEM120B, TMEM126B, TMEM127, TMEM14C, TMEM158, TMEM167A, TMEM170A, TMEM186, TMEM214, TMEM222, TMEM59L, TMEM61, TMEM87B, TMEM9B, TNFRSF19, TNFRSF1A, TNFRSF1B, TNIP1, TNKS, TNR, TNRC18, TNRC6B, TOM1, TOPBP1, TOPORS, TOR1AIP2, TPCN1, TPM3, TPP2, TPR, TPRG1L, TRA2A, TRAF2, TRAF3, TRAF7, TREH, TRIM14, TRIM23, TRIM28, TRIM3, TRIM37, TRMU, TRPC1, TRRAP, TRUB2, TSC2, TSC22D1, TSEN15, TSPAN14, TSPAN4, TSPOAP1, TSPYL4, TSPYL5, TTC17, TTC7A, TTC8, TTYH1, TTYH3, TUBB3, TUBG2, TUT4, TXNIP, TXNL1, U2AF2, UBA5, UBA7, UBE2I, UBE2Q1, UBE2R2, UBE3C, UBN2, UBR7, UBTF, UBXN11, UBXN4, UCKL1, UFL1, UNC119, UNC119B, UNC13D, UNC45A, UNC5A, UNK, UPF1, UQCC5, UQCR11, UQCRC2, URB2, URGCP, UROD, USP15, USP21, USP28, USP4, USP47, USP5, UTP20, UVRAG, VASH1, VCF1, VCP, VIM, VMA12, VPS37B, VPS37C, VPS39, VTI1B, WDFY1, WDR33, WDR37, WDR55, WDR59, WDR6, WDR82, WDR83OS, WIZ, WRAP73, XPO1, XPO5, XPO7, XRCC6, YARS1, YIF1A, YIPF3, YKT6, YTHDF3, YWHAE, YWHAG, YWHAH, YY1AP1, ZACN, ZBED3, ZBED5, ZBTB37, ZBTB4, ZBTB48, ZC3H11A, ZC3H12C, ZC3H7B, ZDHHC20, ZER1, ZFAND3, ZFP90, ZFP91, ZFTA, ZFTRAF1, ZFYVE21, ZGPAT, ZHX3, ZKSCAN1, ZMAT3, ZMIZ1, ZMYND8, ZNF12, ZNF133, ZNF212, ZNF219, ZNF22, ZNF224, ZNF26, ZNF316, ZNF318, ZNF335, ZNF358, ZNF439, ZNF444, ZNF516, ZNF592, ZNF594, ZNF598, ZNF621, ZNF627, ZNF639, ZNF646, ZNF652, ZNF691, ZNF717, ZNF76, ZNF766, ZNF768, ZNF777, ZNF784, ZNF789, ZNF793, ZNF865, ZSWIM4, ZSWIM8, ZYG11B, ZZEF1
Column: 41467_2020_20087_MOESM11_ESM.xlsx-Supplementary_Data_8B-MohammadiVg_PTTARY
Caption: S-LDSC. We determined that the non-coding annotations retained the bulk of the overall signals (**8**)  Supplementary Dataset 8

Paper: PMC7721881 (part 75 of 81)
